Gene lists read by software from the paper's tables and supplementary files (Rummagene). Names were converted to human gene symbols, whatever the organism studied; row order is not kept.

Genes (7): CTSB SHMT1 NTNG1 ACP5 GSTM3 CPB2 FAM171B
Column: fphar-14-1266782.nxml--Protein
Caption: identified seven significant plasma protein-SCLC pairs (p-value < 6.81 × 10−5; Figure 1B; and **Table 1**)  Mendelian Randomization analysis for plasma proteins significantly with small cell lung cancer after Bonferroni correctionACP5CPB2GSTM3SHMT1CTSBNTNG1FAM171B

Genes (5): CTSB ACP5 FAM171B CPB2 NTNG1
Column: Table4.XLSX-pleio_pheno_summary_raw-Supplemental_Table_4_Previously-reported_genome-wide_significant_association_of_SNPs_as_genetic_instruments_of_potential_causal_proteins
Caption: Click here for additional data file

Genes (726): DPP7 AKR1B1 B3GLCT PLAT HPX PCOLCE B4GALT1 DKK3 PDGFRB PTGR1 CROT LILRA5 FCGR2B VIT GNLY TGFB1 APCS FGL1 GNMT CTSH UNC5D IL6ST GLTPD2 REG4 LANCL1 CRHBP IL7 IL1RN ADA2 CD300E RNASE4 FBLN1 CTSB IFI16 SHANK3 SCG3 CPA4 TREM2 EPHA2 LGALS4 PLXNC1 CTSS TPST2 KLRB1 PGLYRP2 METTL24 ISLR2 AKR1A1 KLK8 POFUT1 FTCD IL16 NT5C CNTN1 CYTL1 AKR7A2 LPA ADH4 SLAMF7 DPEP1 AMY2B OSMR LILRA6 POGLUT1 NEGR1 CEL MFAP2 OAS1 CCL4 NPTXR SHMT1 KIAA1549L COL15A1 HDHD2 ERAP2 POMGNT2 IL18 NMRAL1 BTNL8 B4GALT2 PPID CCL27 CALCOCO2 SEMA4D CA1 SNCA GSTP1 SPOCK2 CD59 THBS2 COLEC12 RNASE1 NCAM2 DPT PSG3 C1QTNF5 ERO1B NUDT12 EFEMP1 IL23R MSMB MMP9 F7 SVEP1 RFESD UGT1A6 B4GALT6 CLMP GLO1 NOG ULBP3 CNTNAP2 CPQ DLK1 C5 BTD EGF PCBD1 CD177 CTRB1 KIAA2013 CXCL6 RETN NTRK3 PLEKHA7 IFNLR1 KLK7 GPX7 ASPN ENTPD1 VWA2 RAB6B QPCT TREM1 CLIC5 PAM ERAP1 PEAR1 PSAPL1 CFHR4 LGMN PIGR NMB SPINT2 POGLUT3 CBR1 BOC CRTAC1 MRC2 FAM151A CST7 DYNLL2 GNPTG NELL1 LRRC4C PSMB1 IL15RA QDPR SPINK2 B3GALT6 OAF PRTN3 FAM3B ADM ARHGAP1 CFI IGFLR1 MAN1A2 APOA1 IL7R LMAN2L LIPN HGFAC DEFA1 KLK13 QPCTL AZU1 FAM3D C4BPA CLEC11A BPI CD300A CFHR5 SCUBE1 PTGDS WFIKKN2 SMOC1 FRZB ESD ERLEC1 RNPEP PGLYRP1 LMNB1 ADAMTS13 IGDCC4 RARRES1 MANEA H6PD PTN IL36R SIRPG CSGALNACT2 FGFBP3 PSG4 SLITRK3 SIGLEC7 VEGFC MAPK13 FCRL3 FUT3 SPARCL1 SRL PDCD1LG2 SIGLEC6 PCSK1 ECM1 SEMA3C LRIG3 CA8 MAN2B2 CLEC12A CNTN5 CPB1 SPOCK3 ADH5 CCL23 IL17RD CPM UBASH3B APOH CCL18 SECTM1 QSOX2 CFHR1 SIGLEC9 WARS1 NTNG1 CCL15 PF4V1 ENDOU CA3 CDON SPINK5 ACP1 MIA RNASE3 CBLN4 ITIH2 FKBP7 NTN4 LILRA3 PLA2G2A CD5L PATE4 GAA HIBCH SIRPB1 PLXNB2 ADAM12 CCNH IL18RAP FUT5 PTPRU PENK TMEM190 BST1 CDNF TMEM132A AHSG CD55 GP6 CCDC126 NEO1 GSTM3 EBI3 CST2 SERPINA1 RELT RRM2B PSAP LGALS9 ANG CBR3 CLPS NTM TIMP4 PCDH9 OBP2B PIANP MANSC1 RSPO3 LGALS3 MAPKAPK2 TNFRSF19 PPIL1 MFGE8 ACHE CRELD1 EMILIN3 GKN2 CLEC4C IDUA ST3GAL6 SIGLEC14 CD7 ORM1 C1QTNF3 CSF1 POSTN MMP10 PLAU HSD17B14 NID2 CRTAM UST MBL2 CHST9 MMP8 OXT S100A7 HPSE AFP APOB PLXNA1 ADGRE2 CD8A CCL25 CNP NAGPA OLFM2 FAM20A ALCAM CDH11 PGM1 DKK1 CNDP1 APOL1 NCAM1 IL1RAP GNRH2 GRAMD1C PTGFRN KYAT3 ENTPD5 ICAM1 GPC1 SIGLEC12 TNFAIP6 IL5RA ESAM CNTN4 PLAUR PRXL2A IFNAR1 TCN2 ST6GALNAC6 SELL CHL1 PLG PDCD5 GRN RGMB MYORG COL6A1 WFIKKN1 CBLN1 ATP1B2 IL18R1 C3 CRYZ MTHFS TXNDC15 TNFRSF11A IL17RA CD200R1 AKR1C1 GSN ADAM23 CXCL11 GDI2 TIRAP MATN4 C1orf56 GLCE FGF2 ART3 NLGN2 ADIPOQ SMPD1 TEPSIN CTSD CPNE1 TPST1 MCAM CD33 S100A4 C7 ICOSLG TIMP3 ART4 BPNT2 SHBG IL1R1 CDCP1 LRP11 LY9 F10 F11 SERPINA3 IL17RB CST1 NPTX1 DCBLD2 PDIA5 FCRL6 CYB5D2 PREP UROS CSF2RB LILRB5 PDGFD ISG15 SFRP4 IL1R2 MTRF1L FLRT3 LRRC15 PRSS57 PEBP1 CST5 C1QL1 TIMP2 SELPLG PPT1 MMP7 RGMA LEAP2 COCH B3GNT8 ARFIP1 PCOLCE2 C1QC RNASE6 CXCL16 MGAT2 SPATA20 SERPINA11 CST4 TMEM132D FAM171B IL12B DUT ST3GAL1 ICAM5 PI3 ITIH5 REG1A FETUB NPW SERPINE2 SIRPA LECT2 EDAR ENPP5 IL10RB PKDCC CA6 AGT FAH NRP2 NAAA SERPINF2 NFASC GFRA2 FGFR3 DEFB104A LRP12 MMP1 MPO TNFRSF6B APOBEC3G PPIE TYMP COL18A1 DKK2 SPINK1 PDLIM4 CLEC3B SCARF2 SEMA5A NPPB ADAM19 LSAMP UCMA GP1BA SERPINF1 CPZ WFDC5 MGAT4B POFUT3 CCN2 FCER2 LRP8 AOC1 HBZ HSP90B1 ADH7 PIP KNG1 TEK TREML2 TAPBPL RECQL CPXM1 CXCL10 ZG16B CNTFR LCT PZP FCRL1 ACP5 CLN5 TMEM132C CCN5 CRLF1 CA10 CD274 RET LYVE1 VAV1 SPON1 FSTL1 GZMM PTHLH CPB2 THBS4 BCAN C9 ASPH CST6 CHRDL2 CNTN2 FLT4 MANF WFDC1 FN1 OLFM1 AP1G2 IL11RA FCN1 THSD1 TCN1 HP GLRX2 ALPG CRISPLD2 CD300C MGP CCL5 GPNMB MANBA SFTPB SOD3 ACE UNC5C IGFBP7 BPIFB1 ROR1 PYY FCN3 CST3 MANSC4 SPON2 CRISP2 OSCAR REG3G LILRA4 ANGPTL1 HSPB1 LAMC2 CAPG AMY1A GFRA1 HDGF PLA2R1 F13B LGALS3BP EPHB6 RMDN1 ALPP HS6ST1 GALP RIDA LRPAP1 PRCP LILRB2 PPA1 QSOX1 SWAP70 RBP4 NUDT9 PCYOX1 SCARF1 HAVCR2 APMAP DNAJC30 NQO2 GALNT16 ENPP7 ASIP FCGR3B CASP3 LILRB1 TYRO3 EPHB2 KLK10 IL12RB2 CCL8 GSTA1 LRRN1 ACP6 SERPINA4 EVA1C VWC2 SEMA4C LEPR CCL3L1 ARSB XXYLT1 UXS1 CKM CCL16 FCN2 MXRA7 DSC2 FUT8 DEFB1 RARRES2 PROK2 XCL1 SEMA3E RTN4R GSTO1 CD48 CA13 RNASE2 FLRT2 SELP IL27RA RPN1 C1RL DNER VEGFA TGFBI CLEC1B LBP NTN1 SPINK6 B3GAT3 APOA5 CHIT1 NRP1 RSPO4 CACNA2D3 CFH CRP FABP1 NCR1 CCL14 PXDN IGLL1 CP FCRL4 DSG2 ALDH3A1 SEMA3G LHB TREML1 CREB3L4 DLL1 GPC5 PRSS22 ADAM22 AFM GHR PDE5A LGALS2 MAN1C1 KDR NQO1 LAG3 PRDX6 GP5 BPIFA2 GFRAL GGH TMEM106B NPNT SULT2A1 ECH1 PDIA3 PCSK9 IDO1 JAM3 INPP5B CTSF CCL4L1 CHST12 PNLIPRP2 VSIR CD14 TNFRSF10B IGFBP5 FMOD CTSC HPGDS CCN4 IGF2R TFF1 CREG1 SPINT3 TIE1 MMP12 NAGK APOF TF
Column: Table1.XLSX-Sheet1-Unnamed_1
Caption: Click here for additional data file

Paper: PMC10511877
